Gene lists read by software from the paper's tables and supplementary files (Rummagene). Names were converted to human gene symbols, whatever the organism studied; row order is not kept.

Genes (22): RAC1, PDCD1LG2, CASP8, RB1, KDR, CDKN2B, NBN, TP53, EPHA3, JAK2, CDKN2A, NFE2L2, PTEN, KIT, PIK3CA, NF1, INPP4B, PBRM1, CCNE1, CD274, NF2, PDGFRA
Column: v1.xml-Table_3-Gene_or_group_of_genes

Paper: PMC6030480
